Gene lists read by software from the paper's tables and supplementary files (Rummagene). Names were converted to human gene symbols, whatever the organism studied; row order is not kept.

Genes (6): F3 F2 F8 F11 ATP5PF F10
Column: main.nxml-Table_1-Unnamed_0; main.nxml-Table_3-Parameters_based_on_FFGs

Paper: PMC11301198
